Paper: PMC8481886 (part 1 of 4)
Source: Rummagene, which extracts columns of genes from supplementary tables. Genes are given as human symbols even where the study used another organism, and not in the table's order.

Column: Table_2.xlsx-A_subsets-AF_MSC_HSC
Caption: Figure 4A, UdRPCs (476), and HSCs (2280) were analyzed for over-representation of GO terms (**Supplementary Table 2**)  Subsets and GO analyses of relevant subsets of the venn diagram of amniotic-fluid-derived MSCs (AF-MSCs), urine-derived renal progenitor cells (UdRPCs) and hepatic stellate cells (HSCs) and the common MSC signature determined before (Figure 4). (A) subsets of genes, (B) Significant GO terms in AF-MSCs (301 genes), (C) Significant GO terms in UdRPCs (476 genes), (D) Significant GO terms in HSCs (2280 genes)  Click here for additional data file
Genes (193): ABAT, ABCA10, ACTBL2, ACTRT3, ADAMTS12, ADAMTS14, AFF3, AKAP5, AKR1E2, ALPL, ANKRD1, ANKRD13B, ANXA8, APBA1, AQP1, ARHGAP28, ARHGAP31, ARHGAP42, ARSI, ATRNL1, BHMT2, BRICD5, BST1, BTBD9, C3orf18, C5orf46, CARD16, CARD6, CCDC138, CCNJ, CD200, CD274, CHAC2, CLCN4, CLCN5, COL14A1, COLEC12, COXFA4L2, COXFA4L3, CPED1, CRMP1, CXCL6, DBF4B, DCLK2, DCN, DGKI, DIRAS3, DISC1, DMD, DNAH14, EDNRB, EFHD1, EID3, F2RL2, FANCM, FAT3, FAT4, FAXC, FCHSD1, FGF1, FLT1, FMN1, FMO1, FOXL1, FRY, GATA6, GLI2, GPR153, GPR37, GRK4, HAND2, HECW2, HES6, HHIPL1, HMCN1, HOPX, HS3ST3B1, HSPB7, HTRA3, HYAL3, HYKK, IGDCC4, IGF2BP1, ITGA1, ITGBL1, KALRN, KCNH1, KCNT2, KIF13A, KIF26B, KMT2D, LMOD1, LRRC37A3, LUM, MAGI2, MAGOHB, MAML3, MAP3K7CL, MAP6, MDGA1, MEF2C, MFSD2A, MGARP, MICU3, MMP16, MMP23B, MTUS1, NAALADL1, NALCN, NCALD, NFATC1, NHSL1, NPPB, NPR3, NRK, NRXN3, NTM, OLFML2A, OLFML2B, P4HA3, PAMR1, PDCD1LG2, PDE4D, PDE5A, PDPN, PFKFB2, PITX1, PKNOX2, PLA2G4C, PLEKHA8, PLXNA2, PNPLA3, PODXL, PPIP5K1, PTGER4, PTGFR, PTHLH, PTX3, RAPGEFL1, RASSF2, RCAN3, RGS5, RNF112, RNF150, RORA, S1PR1, S1PR3, SARM1, SCUBE1, SCUBE3, SFRP4, SGCD, SH3RF3, SHC2, SHROOM2, SIX1, SLC16A4, SLC46A1, SLC7A7, SLC8A1, SNAI1, SV2A, SYT1, TCEAL7, TENM3, TIGD7, TIRAP, TMA16, TMEM200A, TMEM204, TNFSF4, TNRC6C, TRIM62, TSPAN2, TTLL11, UFSP1, USP20, VSTM4, WFDC1, WNT2B, ZBTB39, ZBTB46, ZFP14, ZFP28, ZNF154, ZNF229, ZNF347, ZNF461, ZNF528, ZNF610, ZNF790, ZNF841, ZNF879

Column: Table_2.xlsx-A_subsets-AF_MSC_UdRPC
Genes (1474): ABHD14A-ACY1, ABITRAM, ABTB2, ABTB3, ACE, ACKR1, ACP5, ACSL5, ACSM1, ACTR3C, ACTRT2, ACVR2B, ACY3, ADAD2, ADAM12, ADAM8, ADAMTS13, ADAMTS3, ADAMTSL2, ADAP1, ADAP2, ADARB2, ADAT3, ADD2, ADGRA3, ADGRB1, ADGRE2, ADGRG1, ADGRG5, ADGRG6, ADGRL1, ADGRL4, ADIPOQ, ADIRF, ADPRHL1, ADRA1D, ADRA2B, ADRA2C, ADSS1, AFDN, AFG1L, AGAP2, AGBL4, AGER, AGXT, AIPL1, AJM1, ALK, ALS2CL, AMELX, AMELY, AMER3, AMH, AMHR2, AMIGO3, AMN, AMPD3, ANK1, ANKLE1, ANKRD23, AP1M2, APOBEC3A, APOBEC3D, APOBEC3H, APOBR, APOM, AQP12A, AQP2, AQP5, AQP7, ARAP2, ARHGAP27, ARHGAP4, ARHGAP42, ARHGAP8, ARHGEF16, ARHGEF37, ARID3B, ARRDC5, ARSG, ARSL, ARTN, ASB10, ASB16, ASB9, ASGR1, ASIC4, ASPDH, ASPG, ASPNAT, ASRGL1, ATAD3C, ATG9B, ATP13A5, ATP5MF-PTCD1, AVPR1A, B3GAT2, B3GNT3, B3GNT4, B3GNT7, B3GNT8, B4GALNT1, B4GALNT3, BAIAP2L2, BATF3, BBOF1, BCL11A, BCL2, BCL7A, BCLAF3, BCO1, BCORL1, BEAN1, BEND3, BEST2, BGLAP, BHLHE41, BICDL1, BICRAL, BIK, BIRC7, BMP2, BMP8A, BORCS5, BORCS6, BORCS8, BRSK2, BTBD17, C10orf95, C11orf52, C14orf180, C16orf46, C16orf54, C16orf86, C17orf67, C18orf54, C19orf33, C1QA, C1QB, C1orf56, C20orf141, C20orf96, C2CD4C, C2CD4D, C2orf15, C2orf81, C4BPB, C6orf141, C8orf34, C8orf44-SGK3, CACNA1A, CACNA1G, CACNA1I, CACNA2D2, CACNG6, CACNG8, CALHM6, CALML3, CAMK2B, CAMK2N2, CAMKV, CAMSAP3, CAPN13, CAPN3, CAPNS2, CARD11, CARMIL1, CARNMT1, CARNS1, CASTOR1, CASTOR2, CASZ1, CATIP, CATSPERQ, CBX7, CCDC116, CCDC120, CCDC157, CCDC166, CCDC180, CCDC191, CCL22, CCL25, CCL27, CCL3L1, CCNJL, CCNO, CCNP, CCR10, CD164L2, CD22, CD300C, CD300LG, CD7, CD70, CD79A, CDA, CDCP1, CDH15, CDH16, CDH22, CDH23, CDH6, CEACAM1, CEACAM19, CEACAM21, CEACAM4, CEACAM6, CELF2, CELF3, CELSR2, CELSR3, CEMP1, CENPC, CENPU, CEP126, CEP20, CFAP107, CFAP206, CFAP410, CFAP65, CGB7, CHAT, CHDH, CHMP4C, CHN2, CHRD, CHRDL2, CHRFAM7A, CHRNB2, CHRNB4, CHRND, CHST13, CHST4, CHURC1-FNTB, CIART, CIDEB, CIITA, CIMAP1B, CIMIP1, CIMIP2C, CIP2A, CISH, CKMT1A, CLCN2, CLCNKA, CLCNKB, CLDN1, CLDN19, CLDN22, CLDN4, CLDN9, CLEC18A, CLEC2L, CLEC4E, CLVS1, CMPK2, CMTM5, CMTM8, CNFN, CNIH2, CNTFR, COA7, COA8, COLGALT2, COPS9, COQ8B, CORO1A, CORO7-PAM16, CPLANE1, CPLX2, CPM, CRACR2B, CRB3, CRIP3, CRIPTO3, CRPPA, CRX, CRYBB1, CRYBB3, CSF2RB, CSF3, CSF3R, CSMD2, CST2, CST4, CTAG1A, CTAGE15, CTCFL, CX3CL1, CXCL16, CXCL2, CXCL5, CXCR3, CXorf49, CYP1A2, CYP27B1, CYP2C18, CYP2D6, CYP2F1, CYP2S1, CYP3A5, CYP46A1, CYP4A11, CYP4F12, CYP4F2, CYP4F3, CYP4F8, CYSRT1, CYTH4, DAND5, DBH, DCAF1, DCDC2, DDC, DDN, DEFB115, DEFB4A, DENND1C, DENND6B, DEPDC1B, DEPP1, DERL3, DGAT2, DIPK1B, DKKL1, DLGAP3, DLK2, DLL1, DLL3, DLX4, DMTN, DNAAF1, DNAAF4, DNAH1, DNAH11, DNAH5, DNAI4, DNAJB13, DND1, DNM3, DNMT3B, DOC2A, DOP1A, DPF1, DPH7, DPPA4, DSC2, DUOXA1, DUSP15, DUSP4, DYNLT4, DZANK1, EBF3, EBLN2, EDA2R, EDARADD, EDN2, EEF1A2, EEF1AKMT2, EEF1AKMT3, EFCC1, EFNA1, EFNA3, EFR3B, ELAVL3, ELF3, ELFN1, ELFN2, ELP1, EMSY, EMX1, EMX2, ENPP4, ENTPD8, EOMES, EPB41L4B, EPCAM, EPHB1, EPN3, EPS8L1, ERBIN, ERG28, ERN2, ERO1B, ESPL1, ESPN, ESR1, ESR2, ETFBKMT, ETV3L, ETV7, EVPLL, EVX1, EXOC3L2, EXOC3L4, F12, F13A1, F2, F2RL3, F7, F8, FA2H, FAAH2, FAM149A, FAM181A, FAM186B, FAM241B, FAM47E, FATE1, FBXO16, FBXO2, FBXO24, FBXO27, FBXO41, FCGR2A, FCMR, FCRL5, FCRL6, FCRLA, FETUB, FGD3, FGF11, FGF17, FHIT, FHOD3, FIGN, FIGNL2, FIMP1, FITM1, FLT4, FMC1-LUC7L2, FN3K, FNDC5, FNDC7, FNDC9, FOLR1, FOSB, FOXB2, FOXD4, FOXD4L3, FOXI2, FOXJ1, FOXL2NB, FREY1, FRMD1, FTCD, FUT3, FUT5, FUT6, FXYD2, FXYD7, FZD5, FZD9, GAGE10, GAL3ST2, GALNT14, GALNT16, GALNT3, GALNT9, GALR3, GAP43, GARIN2, GARIN5A, GATA1, GATB, GCHFR, GCOM1, GDAP1L1, GDF5, GDF7, GDPD1, GFAP, GGN, GGT1, GGT5, GH1, GHSR, GIPC3, GIPR, GJA9, GKAP1, GLB1L2, GLIS2, GLS2, GLTPD2, GLYATL1, GNAO1, GNB3, GNLY, GNRH2, GP1BB, GP9, GPAT2, GPBAR1, GPHB5, GPIHBP1, GPR132, GPR150, GPR157, GPR15LG, GPR27, GPR35, GPR39, GPR4, GPR6, GPX6, GRB14, GRID1, GRIK3, GRIK5, GRIN1, GRM4, GSAP, GSG1L, GSTA3, GSTT1, GSTT2, GUCA1A, GUCY1B1, GUCY2D, GYPB, H1-7, H2AZ2, H3-4, H3C1, H4C1, HAMP, HAP1, HAS3, HBA1, HBB, HCN3, HDGFL2, HES7, HEXD, HEXIM2, HEYL, HGH1, HID1, HIPK4, HK3, HKDC1, HLA-DMB, HLA-DQB1, HLA-DRB1, HMX1, HNF1B, HNRNPU, HOGA1, HOXA1, HOXA11, HOXA7, HOXB13, HOXB8, HOXB9, HOXC10, HOXC5, HOXC9, HOXD10, HOXD8, HOXD9, HPCA, HPGD, HPN, HRH3, HSD17B1, HSF2BP, HSPA4L, HTR3D, HTR5A, ICAM2, ICAM5, IFT22, IGFALS, IGFBPL1, IGFL2, IGFLR1, IGH, IGK, IGSF22, IGSF3, IGSF9B, IHO1, IKZF4, IL12RB1, IL12RB2, IL17F, IL17RE, IL18BP, IL22RA1, IL23A, IL2RG, IL40, IL4I1, INA, INAFM1, INAVA, INCA1, INHA, INKA2, INPP5D, INPP5J, INS, INSYN1, INTS13, INTS14, INTS6L, IQCF5, IQCJ-SCHIP1, IQCN, IRAG1, IRF5, IRGC, IRX5, IRX6, ISLR2, ISM2, ITGAX, ITGB4, ITGB6, ITIH4, IZUMO1, JAG2, JCHAIN, JMJD7, JPH4, JSRP1, KANK3, KCNA7, KCNC4, KCND1, KCNE1, KCNE5, KCNG2, KCNH3, KCNIP2, KCNIP3, KCNJ11, KCNJ12, KCNJ15, KCNJ16, KCNK16, KCNK7, KCNQ1, KCNQ2, KCTD14, KDM7A, KIAA1549, KIF12, KIF18B, KIF21B, KIF5A, KIR2DL1, KIR2DL2, KIR2DS4, KIR3DL2, KIRREL1, KIRREL3, KISS1, KISS1R, KIZ, KLHDC7B, KLHDC9, KLHL13, KLHL26, KLHL3, KLHL31, KLK2, KLK3, KLK5, KLK6, KLK9, KLRG2, KMT5C, KNL1, KPNA7, KRT222, KRT32, KRT33A, KRT4, KRT40, KRT6C, KRT81, KRT83, KRT9, KRTAP10-1, KRTAP10-10, KRTAP10-11, KRTAP10-12, KRTAP10-3, KRTAP10-5, KRTAP10-8, KRTAP10-9, KRTAP12-1, KRTAP12-2, KRTAP12-3, KRTAP12-4, KRTAP17-1, KRTAP19-3, KRTAP23-1, KRTAP3-1, KRTAP3-2, KRTAP5-1, KRTAP5-11, KRTAP5-2, KRTAP5-5, KRTAP5-7, KRTAP6-1, KRTAP6-2, KRTAP9-3, KYAT1, L1CAM, LAD1, LAIR2, LAMA3, LAMB3, LAMB4, LAMC2, LARGE1, LAT2, LBX2, LCE1A, LCE1D, LCE1F, LCE2B, LCE3A, LCE3B, LCE3D, LCN12, LDLRAD1, LDLRAD2, LENEP, LGALS13, LGI4, LHB, LHX5, LILRA2, LINS1, LIPE, LIPT2, LMNTD2, LMTK3, LNP1, LOC441239, LOC728392, LPA, LPAR5, LRATD2, LRFN1, LRG1, LRRC24, LRRC25, LRRC26, LRRC3, LRRC34, LRRC56, LRRC61, LRRC75B, LSR, LST1, LTA, LTB, LTB4R, LTB4R2, LTK, LY6D, LY9, LYG1, LYPD3, LYPD5, MADCAM1, MAJIN, MAL, MAL2, MALL, MAP1LC3C, MAP3K9, MAP7, MAPK8IP2, MAPT, MARCHF9, MARK1, MASP2, MATN4, MBLAC1, MC2R, MCCD1, MCHR1, MEAK7, MEF2B, MEI1, MELTF, MESD, MFSD2B, MGAT5B, MIA2, MICOS10, MICOS10-NBL1, MIDEAS, MIEF2, MINDY4, MIOX, MIP, MLIP, MLXIPL, MMP24, MMP28, MMP7, MNMIP1, MPP2, MPPED1, MPZL3, MRAP, MRGPRD, MRGPRE, MRNIP, MROH5, MROH6, MRTFB, MSLN, MST1R, MSX2, MT-ATP6, MT-CO3, MT-ND1, MT1F, MT1M, MTARC1, MTARC2, MTCL1, MTERF2, MTERF4, MYBPC3, MYBPH, MYCL, MYEF2, MYEOV, MYL11, MYO1F, MYO1G, MYO3A, MYO5B, MYOM2, MYOZ1, MYOZ3, MYT1, NAGS, NANOS1, NANOS2, NAPSA, NAT16, NATD1, NCCRP1, NCF1, NCKAP1L, NCR1, NDUFAF8, NECAB2, NECTIN1, NEFL, NEMP2, NEU2, NEU4, NEURL1, NHERF4, NHLH1, NHLRC4, NIBAN1, NINJ2, NIPAL4, NKAIN1, NKAIN4, NKD1, NKX1-2, NKX2-1, NKX2-5, NLGN3, NLRP2, NLRP3, NME5, NMNAT3, NMUR1, NODAL, NOL4L, NOS1, NOS2, NOVA2, NOXA1, NPAS1, NPAS3, NPB, NPBWR1, NPC1L1, NPIPA2, NPW, NR0B2, NR1D1, NRARP, NRTN, NRXN2, NSD2, NSD3, NT5C1B-RDH14, NTN3, NTNG2, NUP58, NUTM2A, NUTM2F, NXNL1, OAS2, OASL, OBP2B, ODAD1, ODF4, ODR4, OLFM1, OOEP, OR10G7, OR2A14, OR2A2, OR2T2, OR2T29, OR2T3, OR2T4, OR4N2, OR4X1, OR51D1, OR52B2, OR52R1, OR5H1, OSBP2, OSCAR, OSGIN1, OTUB2, P2RY11, P2RY8, P3H4, PABPC1L2A, PADI1, PADI2, PAH, PAK3, PAK6, PALMD, PAPPA2, PAQR9, PARD6B, PARVG, PATJ, PAX2, PAX3, PAX5, PAX8, PCDHA13, PCDHA4, PCDHGA1, PCNX4, PCSK1N, PCSK4, PDCD1, PDE2A, PDE6G, PDGFB, PDZD7, PDZK1IP1, PEAK3, PF4V1, PGAP4, PGAP6, PGBD5, PGC, PGGHG, PHETA2, PHKG1, PHOSPHO1, PI16, PIANP, PIDD1, PIGZ, PIM2, PITPNM2, PITX3, PKD1L1, PKLR, PKMYT1, PLAAT3, PLAAT4, PLCB2, PLCH2, PLD6, PLEKHB1, PLEKHG6, PLGLB1, PLIN4, PLPP2, PLPP7, PLPPR3, PLPPR4, PLS1, PLXNB3, PMEL, PNMA6A, PNMA8A, PNPLA5, PNPLA7, PODXL2, POLR1G, POMGNT2, POTEE, POTEG, POU2F2, PPARGC1B, PPM1H, PPM1L, PPP1R1A, PPP1R3G, PPP4R3A, PRAG1, PRAMEF1, PRAP1, PRB2, PRCD, PRDM16, PRELID3B, PRELP, PRKCG, PRKCZ, PRKN, PRLH, PROB1, PRODH, PROM1, PROM2, PROZ, PRR12, PRR29, PRR30, PRR35, PRR7, PRRC2B, PRRT2, PRRT4, PRSS1, PRSS22, PRSS53, PRSS57, PRSS8, PRXL2A, PRXL2B, PRXL2C, PSD4, PSG1, PSG7, PSME3IP1, PSORS1C1, PSTPIP1, PTCH2, PTCRA, PTGDR2, PTH2, PTP4A3, PTPN3, PTPN6, PUDP, PWP2, PYCR3, RAB19, RAB20, RAB34, RAB36, RAB37, RAB3A, RAB6B, RAB9B, RAET1G, RAET1L, RAP1GAP, RAP1GAP2, RAPGEF3, RBM14-RBM4, RBM20, RBM47, RD3, REEP6, RELT, RESF1, RETN, RETREG1, RGL3, RGPD3, RGPD4, RGS20, RGS9, RHBDL1, RHCE, RHOF, RHPN1, RIC1, RIMBP3, RIMKLA, RIPK4, RMP64, RNASE13, RNF128, RNF144B, RNF180, RNF208, RNF223, RNF39, RNF43, ROPN1B, RPH3AL, RSPH10B, RTF2, RTL1, RTN4RL1, RTN4RL2, RTP1, RUBCN, RUNDC3A, RUNX3, RXFP3, S100A2, SAA1, SACK1A, SACK1C, SALL1, SALL4, SAMD10, SAMD12, SAMTOR, SAPCD2, SBK1, SCAMP5, SCARA5, SCN2B, SCNN1D, SCX, SDCBP2, SEBOX, SEC14L4, SEC16B, SELENOH, SELENOI, SELENOS, SEMA4D, SEMA5B, SEMA6A, SEMA6B, SEPTIN4, SEPTIN7, SEPTIN8, SERINC4, SERPINA1, SERPINB3, SERPIND1, SERPINF2, SEZ6L, SFN, SFT2D3, SFTPA1, SFTPB, SFTPC, SGCA, SH2D3C, SH2D5, SH2D6, SHBG, SHC3, SHISA2, SHISA7, SHISA9, SHOX, SIDT1, SIGLEC15, SIGLEC8, SIM2, SIX2, SLAMF8, SLC11A1, SLC16A11, SLC16A8, SLC18A3, SLC19A1, SLC22A15, SLC22A2, SLC22A8, SLC25A35, SLC25A45, SLC25A47, SLC25A52, SLC29A2, SLC2A14, SLC2A4, SLC2A5, SLC30A2, SLC30A3, SLC34A3, SLC35E2B, SLC37A1, SLC37A2, SLC38A3, SLC44A3, SLC4A11, SLC52A3, SLC5A10, SLC5A9, SLC60A2, SLC66A1, SLC68A1, SLC6A12, SLC6A13, SLC6A17, SLC6A18, SLC6A19, SLC6A3, SLC6A7, SLC7A8, SLC8A2, SLC9A5, SLCO2A1, SLCO2B1, SLCO4A1, SLCO5A1, SLF1, SLN, SLPI, SMIM11, SMPDL3B, SNORC, SNX10, SOD3, SORBS2, SORL1, SOX10, SOX14, SOX15, SP140, SP9, SPACA4, SPACA9, SPACDR, SPAG1, SPATA31D3, SPATA31H1, SPATA33, SPDEF, SPDYA, SPEM1, SPIN2A, SPINDOC, SPMIP9, SPN, SPNS2, SPP1, SPRED3, SPRR4, SPTB, SPTBN2, SPTBN4, SPTSSB, SRGAP3, SRSF12, SSC4D, SSTR3, SSTR4, SSX7, ST14, STAC, STAC2, STARD8, STK32B, STMN2, STMP1, STRA6, SULT1C4, SUSD2, SUSD4, SWSAP1, SYBU, SYNE4, SYNGR3, SYP, SYT13, SYTL1, SYTL3, TACSTD2, TAGLN3, TAMALIN, TARS3, TAS1R1, TAS1R3, TASOR, TASOR2, TBATA, TBC1D26, TBX1, TBX19, TBX6, TBXA2R, TCAF2, TCAP, TCEAL6, TCF15, TCF7, TCF7L1, TCIM, TEDC1, TEDC2, TENT4A, TEPSIN, TEX36, TF, TGM5, TH, THPO, THRB, TIE1, TKFC, TLCD3B, TLNRD1, TM6SF2, TMC3, TMC6, TMC8, TMCC3, TMEM102, TMEM114, TMEM121, TMEM130, TMEM132E, TMEM139, TMEM144, TMEM150B, TMEM150C, TMEM151A, TMEM169, TMEM171, TMEM184A, TMEM229B, TMEM255B, TMEM266, TMEM278, TMEM38A, TMEM52, TMEM59L, TMEM63C, TMEM82, TMEM86A, TMEM89, TMEM92, TMIGD2, TMOD1, TMPRSS4, TMPRSS5, TMPRSS6, TMPRSS9, TNFRSF10C, TNFRSF13B, TNFSF10, TNFSF9, TNNI1, TNNT1, TNS2, TOGARAM1, TP73, TPD52, TPGS1, TPSAB1, TPSG1, TRAF1, TREML1, TREML2, TREX2, TRIM15, TRIM36, TRIM46, TRIM50, TRIM55, TRIM58, TRIM63, TRPM2, TRPV6, TSPAN1, TSPAN15, TSPAN32, TSPAN33, TSPO2, TSPOAP1, TSSK3, TTC21A, TTC9, TTYH1, TUBA3C, TUBA3E, TUBB4A, TVP23A, TYROBP, UCN, UGT1A1, UGT2B7, UNCX, UPK1A, UPK3A, UQCC2, USF3, USH1C, USH1G, USP27X, USP6, UTF1, UTP25, UTS2R, VANGL2, VAV3, VCPKMT, VCX2, VGF, VGLL2, VIPR1, VPS50, VSIG2, VSTM5, VSX1, VWA7, VWCE, VWF, WAPL, WASHC2C, WASHC4, WDR62, WFDC12, WFDC2, WFIKKN1, WNT10A, WNT10B, WNT3, WNT3A, WNT6, WNT7A, WNT7B, WNT9B, WWC1, XIRP1, YAE1, YBX2, YJEFN3, YJU2, YPEL1, ZBED2, ZBED3, ZBED8, ZBTB7C, ZC3H12D, ZDHHC14, ZFP2, ZFR2, ZFYVE28, ZNF169, ZNF177, ZNF296, ZNF311, ZNF385A, ZNF497, ZNF536, ZNF541, ZNF575, ZNF709, ZNF792, ZNF837, ZNF875, ZSCAN16, ZSCAN32

Column: Table_2.xlsx-A_subsets-common_MSC_HSC
Genes (240): ACOT2, ACY1, ALDH1L2, ALG1, ANGPT1, ANGPTL2, ANKDD1A, ANKRD36B, APAF1, ARAP3, ARL17B, ARRB1, ATN1, AXIN2, BEX1, C14orf132, CA5B, CADPS2, CALM2, CALM3, CCDC136, CCDC18, CCDC74B, CLEC2D, COL8A2, CPXM1, CSPG4, DCAF15, DHRS4L2, DNAJC25-GNG10, DNLZ, DTWD2, DTX3, DUSP2, DZIP1L, EGR2, EIF3CL, ELOVL4, EPM2A, ERCC5, ERN1, EVI2A, FAM156B, FAM43A, FAM86B1, FAM89A, FASTKD4, FBLN5, FIRRM, FNTB, FRRS1, GABRE, GAL3ST4, GEM, GMPPB, GNG10, GOLGA8B, GPHRB, GPRASP2, GPRASP3, GRK5, GSTM2, GTF2IRD2B, HAS2, HIC1, HSPA1B, IDUA, IL7R, KCNG1, LAGE3, LDB2, LINS1, LRIG2, LRRK1, LSM8, LUC7L2, LY96, MAGED4B, MAP2K3, MAP3K8, MAPRE3, MARVELD1, MATN2, MCM10, MEMO1, MFAP4, MGST3, MND1, MRPL30, MRPL53, MTHFD1L, MTPN, MXD4, MXRA5, N4BP2, NBL1, NBPF10, NBPF14, NDUFS8, NEURL1B, NME2, NOMO1, NOMO2, NOMO3, NOP56, NPEPL1, NR2F1, NUCLEOLIN, NUTF2, NYNRIN, OSR1, PCDH18, PCDH7, PCDHGB6, PDCD4, PDE7B, PDGFRA, PDXDC1, PEX11B, PI4K2B, PIAS3, PIGC, PKD1, PLCL2, PLIN2, PLSCR3, PLSCR4, PNRC2, POLR2J3, POLR3C, POLR3E, POLR3G, POLR3GL, POM121C, PPFIBP2, PPM1K, PPP1R3F, PPT2, PRDM8, PRKAB2, PRKRIP1, PRSS12, PSMA6, PTBP1, PTCD1, PTGS2, RAB24, RAB34, RAB3GAP2, RAB43, RAB4B, RAP1B, RBM14, RBM34, RCN1, RDH14, REXO1, RFFL, RGPD8, RHOJ, RNF115, RNF31, RPE, RPIA, RPL26, RPS13, RPS26, RUNX1, SCHIP1, SCRG1, SERF1B, SERF2, SERPINF1, SFPQ, SGK3, SLC2A3, SLC35B2, SLIT3, SMG1, SNAP47, SNRPN, SNURF, SOBP, SOD2, SOX13, SRPX2, STARD5, STEEP1, STRN, SULT1A1, SULT1A3, SULT1A4, TAF13, TAF4, TAX1BP3, TBX18, TBX2, TCFL5, TCP1, TCP11L1, TEK, TGFB3, THOC3, TMEM11, TMOD2, TOMM7, TRAPPC4, TRERF1, TRIM61, TTC4, TUB, TUG1, TWIST1, TWIST2, TXNDC5, TXNIP, UBA7, UBXN6, UCK2, UST, VGLL3, VMA12, VOPP1, VPS8, WBP1, WDR33, XKR8, ZBTB9, ZFP37, ZGPAT, ZNF14, ZNF26, ZNF263, ZNF486, ZNF550, ZNF644, ZNF674, ZNF696, ZNF768, ZNF783
